Paper: PMC7726320 (part 3 of 3)
Source: Rummagene, which extracts columns of genes from supplementary tables. Genes are given as human symbols even where the study used another organism, and not in the table's order.

Column: Table_5.xlsx-Sheet1-Gene
Caption: A total of 23 genes that met the prognostic criteria were identified (p <0.05; **Table S5**)  The Univariable Cox analysis of metabolism-associated prognostic genes  Click here for additional data file
Genes (23): P2RX1, AOC3, AOX1, SLC16A2, SLC2A4, EPHX2, ATP2B4, ADH5, ALDH3A2, PGM5, KCTD14, RPE65, ACSS3, PCYT1B, CACNG4, NUDT7, GSTM4, PYGM, ALDH1A2, SRD5A2, CA14, ACOX2, SCN2B
